Paper: PMC10743408
Source: Rummagene, which extracts columns of genes from supplementary tables. Genes are given as human symbols even where the study used another organism, and not in the table's order.

Column: ijms-24-17327.nxml--Gene_ID
Caption: and decreased according to fold change in MIX compared to ISe are provided in **Table 2**  Top 10 most highly up- and downregulated differentially expressed genes (DEGs) in the caruncular (CAR) tissue of ISe- (n = 6) versus MIX- (n = 6) treated heifers 1Upregulated in MIXCCDC152CD79BTM4SF5C22orf31SLC17A7CCL21FAM180BCOL17A1CCR9OMGDownregulated in MIXDPYSL4KLK5GRM3NIPAL4NALCNPTGER1COL28A1SLC26A8SLC34A3DMKN
Genes (20): SLC26A8, KLK5, CD79B, PTGER1, CCR9, COL28A1, GRM3, C22orf31, FAM180B, NALCN, SLC34A3, CCDC152, TM4SF5, COL17A1, SLC17A7, DMKN, OMG, DPYSL4, CCL21, NIPAL4
